Paper: PMC8140098
Gene lists read by software from the paper's tables and supplementary files (Rummagene). Names were converted to human gene symbols, whatever the organism studied; row order is not kept.

Column: 41398_2021_1411_MOESM1_ESM.docx-0-Implicated_genes
Caption: so far (a total of 807,553 individuals). We performed TWAS using the FUSION software (Methods)**1**  Supplementary Material
Genes (33): B3GLCT CD276 CSE1L DDX27 DENND1B DLST DNAJC24 DYNLT5 FADS1 FANCL FBXO10 FEN1 FRAT2 GMPPB GPX1 LIN28B NDUFA2 OLFM4 PCDHA7 PCDHAC1 PSMB4 RHOA RPS6KL1 SF3B1 SLC25A17 TRMT61A TXNDC12 XPNPEP3 ZMAT2 ZNF197 ZNF445 ZNF501 ZNF502

Column: 41398_2021_1411_MOESM1_ESM.docx-1-Implicated_genes
Caption: so far (a total of 807,553 individuals). We performed TWAS using the FUSION software (Methods)**1**  Supplementary Material
Genes (22): AREL1 B3GLCT BCHE COP1 CPPED1 CTTNBP2 DCC DYNLT5 FADS1 FHIT GTF2IRD2B MAD1L1 PCDHA3 PCDHA8 SDK1 STAU1 TMEM161B TMEM33 XPNPEP3 ZMAT2 ZNF501 ZNF502

Column: 41398_2021_1411_MOESM1_ESM.docx-2-Gene
Caption: so far (a total of 807,553 individuals). We performed TWAS using the FUSION software (Methods)**1**  Supplementary Material
Genes (7): FANCL GMPPB GPX1 NDUFA2 PCDHA7 PCDHA8 STAU1

Column: 41398_2021_1411_MOESM1_ESM.docx-4-Gene
Caption: so far (a total of 807,553 individuals). We performed TWAS using the FUSION software (Methods)**1**  Supplementary Material
Genes (7): BICD1 BTN3A2 C1orf74 FYN OR7D2 RETSAT TCP11

Column: 41398_2021_Article_1411.nxml--Gene
Caption: so far (a total of 807,553 individuals). We performed TWAS using the FUSION software (Methods)**1**  Significant TWAS genes both in CMC and LIBD datasets for depressionBest eQTLTCTEX1D1ZNF501ZNF502ZMAT2aFADS1aB3GALTLXPNPEP3
Genes (5): B3GLCT DYNLT5 XPNPEP3 ZNF501 ZNF502
